Paper: PMC8253428 (part 2 of 2)
Gene lists read by software from the paper's tables and supplementary files (Rummagene). Names were converted to human gene symbols, whatever the organism studied; row order is not kept.

Column: pone.0254194.s002.xlsx-c6_markers-Unnamed_0
Genes (246): ABRACL ACBD3 ACP3 ACTR3 ADIPOR1 AGT AKAP8L ANXA1 ANXA4 ANXA5 APBB1IP APLP2 APOE ARID4B ARPC5 ASAH1 ATP1B3 ATP5MC1 ATP5MC2 ATP5ME ATP5MK ATP5PO ATP6AP2 ATP6V0D1 ATRX AZU1 B2M BAZ1A BEX3 BOLA3 C1orf56 CA2 CADM1 CALR CANX CAT CCDC88A CCPG1 CD36 CD63 CD9 CDC5L CEBPD CFD CHCHD2 CHI3L1 CISD3 CKS1B CLIP1 COPB1 COPB2 COX7A2 CPVL CTSA CTSC CTSD CTSG CTSL CTSS CYFIP1 DDX17 DDX5 DEGS1 DNASE2 DOCK8 DUSP1 DYNC1H1 ECM1 EEF1A1 EEF1B2 EEF1D EI24 EIF3A EIF4A1 EIF4EBP1 ELANE ELF1 ERP29 FAU FCGRT FOS FUS GAMT GAPDH GLS GOLGB1 GPNMB GPR183 GRN GSN GTF2A2 GUK1 GUSB H2AZ1 H2AZ2 HEXA HINT1 HLA-A HLA-B HLA-C HLA-E HMGN2 HMGN3 HNRNPD HNRNPU HSP90AB1 HSP90B1 HSPA4 HSPA5 HSPA9 ID2 IFI6 IFITM2 IGF2R IL4I1 IQGAP1 ITGB1 ITGB2 ITM2B JMJD1C JPT1 LAMP1 LAMP2 LAPTM4A LCP1 LDHA LIPA LMNA LPL LSM4 LSM5 LTAP1 MACF1 MARCKS MDH1 MKI67 MMP1 MORC3 MRPL37 MSN MSR1 MT-CO2 MYO1E MYO6 NACA NDUFS2 NHP2 NME4 NR3C1 NRGN NT5DC2 NUCLEOLIN OS9 OST4 PAG1 PDIA3 PDIA6 PEPD PHIP PIK3R1 PKIB PLD3 PNOC PPDPF PRELID1 PRR13 PRTN3 PSMB7 PTBP3 PTGS1 PTPRC PTTG1 PYROXD2 RAMP1 RGS1 RNASET2 RPL12 RPL18 RPL22 RPL23 RPL27A RPL30 RPL32 RPL35A RPL39 RPL41 RPL6 RPL7A RPL8 RPS12 RPS20 RPS23 RPS24 RPS3 RPS3A RPS5 RPS7 RPS8 S100A10 S100A6 SDCBP SEPTIN7 SERF2 SERPINB1 SERPINF1 SERPINI1 SF1 SF3B1 SFPQ SH3BGRL3 SKA2 SLC25A24 SLC25A39 SLC2A4RG SLC3A2 SLC7A11 SMARCA5 SMC3 SON SPAG9 SQLE SRGN SRM SRSF5 STMN1 SWAP70 THRAP3 TIPARP TMA7 TMBIM6 TMEM158 TMEM59 TMSB10 TPR TUBA1B TXNIP UBC UBR5 UBXN4 UFL1 UQCC4 UQCRH VCP XRCC5 YBX1 ZNF638

Column: pone.0254194.s003.xlsx-c0_deg-Unnamed_0
Caption: genes differentially expressed in the infection group compared to the control for each cluster (**S2 File**)  Differential gene expression profiles in the infected group compared to the control group in each cluster.(XLSX)  Click here for additional data file
Genes (652): ABHD17A ABL2 ABTB2 ACADM ACKR3 ACSL1 ACVR2A ADAM9 ADAMDEC1 ADAP2 ADORA3 AHR AKIRIN2 ALAS1 AMPD3 ANKLE2 ANKRD11 ANKRD13D ANXA11 ANXA2R ANXA5 APBB1IP APEX1 ARFGAP3 ARHGAP18 ARHGAP26 ARHGAP30 ARID5B ARL4A ARL4C ARL5B ARL8B ARMCX6 ARPC5 ASAH1 ASAP1 ASPH ATF5 ATP2B1 B4GALT5 BAIAP2 BASP1 BAZ1A BCL2A1 BCL3 BCL6 BCL9L BEX3 BHLHE40 BID BIRC2 BIRC3 BMP2K BPTF BRI3 BTG1 BTG2 BTG3 C11orf96 C14orf119 C1orf122 C1orf35 C1orf56 C5AR1 CACYBP CALM1 CALM2 CAP1 CARHSP1 CBL CCDC107 CCDC85B CCL20 CCL3 CCL3L1 CCL3L3 CCL4 CCL4L1 CCL5 CCN2 CCND1 CCR1 CCT3 CD109 CD14 CD164 CD300A CD36 CD40 CD44 CD58 CD68 CD83 CDC37L1 CDC40 CDC42EP2 CDK6 CDKN1A CDKN2C CDV3 CEBPA CELF2 CEP170 CFLAR CHD9 CHMP1B CHMP4B CHSY1 CITED2 CITED4 CLIC4 CNOT7 CORO1A CORO1C CPEB2 CPT2 CREM CRIM1 CSF1R CSK CTPS1 CTSC CTSD CTSL CXCL1 CXCL2 CXCL3 CXCL8 CYB561A3 CYBC1 CYCS CYFIP1 CYLD CYREN CYSLTR1 CYTH4 DAB2 DDIT4L DDX17 DDX21 DEK DENND10 DENND3 DGKZ DHRS3 DNAJA1 DNAJB6 DNASE2 DNMT1 DNTTIP2 DOCK10 DOCK8 DOK2 DOK3 DOT1L DRAM1 DUSP2 DUSP4 DUSP6 DYNLL1 EBI3 EDN1 EEPD1 EFHD2 EHD1 EHMT2 EIF1 EIF1B EIF4A3 EIF5 EIF5A ELOA ELOVL1 EMP3 ENG ETV3 EVI2A EVI2B FABP5 FAM107B FAM20C FBXO30 FJX1 FKBP15 FLNA FN1 FNDC3A FNDC3B FOSL2 FOXD1 FOXP1 FRAT2 FRMD4A FSCN1 FSTL3 FUCA1 G0S2 GADD45A GALM GBP2 GCLC GCLM GEM GIMAP8 GIT2 GLCCI1 GLIS3 GLO1 GLUL GNAI2 GNAS GNPDA1 GOLIM4 GPATCH4 GPNMB GPR132 GPR65 GPRIN3 GPX1 GRAMD1A GRAMD2B GRINA GTPBP4 HAVCR2 HBEGF HCK HDAC5 HECTD1 HERPUD1 HGSNAT HIF1A HIVEP2 HIVEP3 HLX HMOX1 HNRNPAB HNRNPC HNRNPF HS3ST3B1 HSP90AB1 HSPA5 HSPB3 HUWE1 ICAM1 ICOSLG ID1 ID2 ID3 IDH1 IDH2 IER2 IER3 IER5 IER5L IFI16 IFNGR1 IFNGR2 IGFBP3 IKZF1 IL10RB IL1B IL23A IL32 IL4I1 IL6R IL7R IMP3 ING2 INSIG1 IPCEF1 IRAK2 IRF1 IRF2BP2 ITGB5 ITGB8 JDP2 JMJD1C JUN JUNB KANK1 KCNN2 KCTD12 KDM6B KIF1B KLF13 KLF3 KLF6 KYNU LAIR1 LAMTOR1 LAPTM4A LAPTM5 LBH LBR LCP1 LCP2 LGALS3 LIMS1 LMNA LMO2 LMO4 LPAR6 LPL LRP12 LRRFIP1 LSM2 LUZP1 LYL1 LYN LYRM4 LYSET MACROH2A1 MAF MAFB MAFF MALT1 MAML2 MANF MAP2K3 MAP3K2 MAP3K5 MAP3K8 MARCKS MBD4 MBP MCOLN2 MED8 MEF2C MEF2D MERTK METTL23 MFSD2A MGAT1 MGAT4C MGST3 MID1IP1 MITF MLEC MLLT6 MMP1 MMP8 MPG MRC2 MRPL34 MRPL55 MRPS34 MSANTD3 MSC MSR1 MSRB1 MSRB2 MT2A MTDH MTF2 MTHFD2 MTUS1 MYC MYL12A MYO10 MYO1F NAMPT NCF1 NCF2 NCF4 NCOA4 NECTIN3 NFE2L2 NFKB1 NFKB2 NFKBIA NFKBIE NFKBIZ NIBAN1 NIFK NINJ1 NISCH NLRP3 NOC3L NPC2 NR2F6 NRBF2 NRG1 NRIP1 NRP2 NSL1 NT5DC2 NUB1 NUCLEOLIN NUDT3 NUMB NUPR1 OAZ2 OGFRL1 OLR1 OTUD1 OTUD4 OTX1 OXR1 PACSIN2 PAG1 PARP1 PCM1 PDE4B PDE4DIP PDGFA PDLIM2 PDLIM7 PEA15 PEBP1 PGP PGPEP1 PHIP PHLDA2 PIK3R1 PIM1 PIM3 PITPNB PKIB PLA2G15 PLEK PLEKHA2 PLIN2 PLIN3 PLK3 PLXDC2 PMAIP1 PNRC1 POLR1F POLR2A POU2F2 PPARG PPCS PPFIBP1 PPIF PPP1R15A PPP1R15B PPT1 PRDM1 PRDX1 PRMT1 PRRC2C PSMB8 PTGER4 PTGS2 PTP4A2 PTPN1 PTPN6 PTPRC PTPRK PTX3 PURA PVR PXDC1 PYCARD QPRT RAB11FIP1 RAB21 RAB29 RAB31 RAD50 RAN RANBP2 RAP1A RAP1B RAP2B RAP2C RASAL2 RASGEF1B RASSF5 RB1 RBM17 RCAN1 RCBTB2 RCN1 REL RELB REST RFTN1 RGCC RGS1 RGS10 RGS16 RGS19 RHOG RILPL2 RIMS3 RIN2 RIPK2 RND3 RNF13 RNF135 RNF149 RNF166 RNF187 RNF19A RNF19B RNF7 ROCK1 RPP25 RPS10 RPS19 RRAD RREB1 RSBN1L RTN4 RUNX1 RUNX3 RXRA S100A11 SAMHD1 SAP30 SARAF SASH1 SAT1 SATB1 SAV1 SCAF11 SCAMP2 SDC2 SDC4 SDCBP SDS SEPHS2 SEPTIN11 SERPINB8 SERPINE2 SF1 SFPQ SGTB SINHCAF SKAP2 SLA SLC11A1 SLC16A3 SLC17A5 SLC2A6 SLC38A2 SLC3A2 SLC43A2 SLC43A3 SLC7A11 SLC7A8 SLFN5 SMAP2 SMIM15 SNN SNTB1 SNX2 SNX6 SOCS3 SOD2 SP110 SPAG9 SPRY2 SPSB1 SQOR SQSTM1 SRC SRFBP1 SRSF5 ST14 ST3GAL1 STARD4 STAT5A STK17A STK26 STK38L STX11 SUSD6 TAB2 TACC1 TACC2 TADA3 TANK TBX2 TCEAL8 TCF12 TCF7L2 TDO2 TEX264 TFEC TGFBR2 THAP2 THEMIS2 TIFA TLR2 TM2D2 TMEM138 TMEM158 TMEM37 TMEM70 TMEM86A TMEM87B TNF TNFAIP2 TNFAIP3 TNFAIP6 TNFAIP8 TNFRSF12A TNFRSF1B TNIP1 TNIP2 TNIP3 TNRC18 TNRC6B TNS3 TOB1 TP53BP2 TPRA1 TRAF1 TRAF3 TRAF3IP3 TREM2 TRIP10 TRPS1 TSC22D1 TSNAX TUBA1A TWIST1 TXN TXNDC12 TXNIP TXNRD1 UBAC1 UBC UBE2E1 UBE2R2 UBTF UFL1 USP12 USP2 UTP23 UXS1 VGLL4 VIM VSIR WIPF1 WTAP XBP1 YRDC YWHAH ZBTB10 ZC3H12A ZC3H12C ZEB2 ZFP36L1 ZFP36L2 ZFTRAF1 ZNF106 ZNF267 ZNF281 ZNFX1

Column: pone.0254194.s003.xlsx-c1_deg-Unnamed_0
Genes (274): ACOX1 ACVR2A AGAP3 AKR1A1 ALAS1 ANKRD12 APBB1IP ARHGAP18 ARHGAP31 ARHGDIB ARID5B ARL4A ARL6IP5 ATF3 ATF5 ATP1B1 AVPI1 AZU1 BCL2A1 BCL3 BCL6 BCL9L BCOR BHLHE40 BID BIRC3 BMP4 BTG1 BTG2 C1orf56 C3orf80 CARHSP1 CCDC85B CCDC88A CCL20 CCL3 CCL4 CCL5 CCND1 CCNL1 CD164 CD40 CD52 CD58 CD70 CD82 CD83 CDC42EP3 CDKN1A CEBPA CELF2 CFLAR CITED4 COL9A2 CPEB2 CREB3 CSF1R CTSL CXCL1 CXCL2 CXCL8 CXXC5 CYB561A3 CYLD CYP1B1 CYRIA DAB2 DENND3 DGKZ DLX3 DOCK10 DOK2 DUSP1 DUSP10 DUSP2 EBI3 EHD1 EIF4E EMP3 ERBIN EVI2A EVI2B FABP5 FAM107B FNIP2 FSCN1 FYB1 G0S2 GCLC GCNT1 GEM GNLY GPX1 GRINA GSTO1 HAVCR2 HERC1 HM13 HSPA8 ICAM1 ICOSLG ID1 ID3 IER2 IER3 IER5 IER5L IFNGR2 IGFBP3 IKBKE IKZF1 IL1B IL4I1 IL7R INAVA ING2 IPCEF1 IRAK2 ITGAV JUN JUNB JUND KCNN2 KDM6B KLF10 KLF3 KLF6 KYNU LACTB LCP1 LIMD2 LMO2 LPAR6 LRP12 LTBP1 LYL1 LYST MAFB MAFF MAML2 MAP3K8 MARCKS MBP MID1IP1 MLLT6 MRPL14 MSC MT2A MTHFD2 MTHFR MTSS1 NAMPT NCF1 NCOA2 NECAP2 NFE2L2 NFKB1 NFKB2 NFKBIA NFKBIE NFKBIZ NINJ1 NLRP3 NR3C1 NR4A2 NTS NUDT4 NUP62 NUPR1 OGA OPTN OTX1 PCM1 PDGFA PHLDA1 PIK3R1 PIM1 PIM3 PKIB PLAU PLAUR PLEK PLEKHO1 PLIN2 PLK3 PMAIP1 PNOC PNRC1 POU2F2 PPIF PPP1R15A PPP1R15B PRDX1 PRKCA PRKCD PSD3 PTGER4 PXDC1 PYCARD RAP2C RASSF4 RCN1 REL RELB RESF1 RGCC RGS16 RHOG RILPL2 RIPK2 RNF19A RNF19B SAT1 SAV1 SDC4 SEC14L1 SEPHS2 SERPINE2 SERTAD2 SLC17A5 SLC2A6 SLC7A11 SMAD7 SMAP2 SNAI3 SNX10 SNX2 SOD2 SOX4 SPI1 SPP1 SQLE SQSTM1 ST3GAL1 STARD4 STAT5A STX11 TAB2 TANK TAP1 TAPBP TEX264 TEX30 TFEB TIFA TMEM138 TMSB10 TNF TNFAIP2 TNFAIP3 TNFAIP8 TNIP1 TNIP2 TNS3 TOB1 TRAF1 TRAF3 TRAF3IP3 TREM2 TRIB1 TRIM58 UBE2E1 UXS1 WTAP WWC2 ZBTB10 ZC3H12A ZC3H12C ZEB2 ZFP36 ZFP36L2 ZFP69B ZNF281 ZNF292

Column: pone.0254194.s003.xlsx-c2_deg-Unnamed_0
Genes (477): ABCF1 ABL2 ABRACL ABTB2 ACADM ACKR3 ACSL1 ACVR2A ADAP2 ADH5 ALAS1 AMPD3 ANKLE2 ANKRD13D ANP32A ANXA2R APBB1IP ARHGAP18 ARHGAP31 ARHGDIB ARID4B ARID5B ARL4A ARL4C ARL6IP5 ASAP1 ATF3 ATF5 ATP1B1 ATP2B1 AVPI1 B4GALT1 B4GALT5 BASP1 BAZ1A BCL2 BCL2A1 BCL3 BCL6 BCL9L BHLHE40 BID BIRC2 BIRC3 BRD2 BRI3 BTG1 BTG2 BTG3 C1orf56 C3orf80 CACYBP CALM1 CARHSP1 CCDC107 CCDC85B CCDC88A CCL20 CCL3 CCL3L3 CCL4 CCL5 CCND1 CCNL1 CD109 CD14 CD164 CD36 CD40 CD44 CD52 CD58 CD68 CD70 CD82 CD83 CDC42SE1 CDK6 CDKN1A CDV3 CEBPA CEBPD CELF2 CFLAR CHD9 CHMP4B CHSY1 CITED2 CITED4 CLIC4 COMMD3 CPEB2 CSF1R CTPS1 CTSB CTSC CTSD CTSL CXCL1 CXCL2 CXCL3 CXCL8 CXXC5 CYCS CYLD CYREN CYRIA CYSLTR1 CYTH4 DAB2 DDX21 DDX3Y DDX5 DENND3 DENND4A DGKZ DNAJA1 DNAJB6 DNTTIP2 DOCK10 DOK2 DOT1L DRAM1 DUSP1 DUSP10 DUSP2 DUSP7 DYNLL1 EBI3 EEPD1 EFHD2 EHD1 EIF1 EIF4A3 EIF4EBP1 EIF5 EIF5A ELOA EMP3 ENG EPOP ERBIN ETV3 EVI2A EVI2B FABP5 FAM107B FAM20C FNIP2 FOS FOSB FOSL2 FOXD1 FRMD4A FSCN1 FSTL3 G0S2 GADD45A GADD45B GBP2 GCNT1 GEM GIT2 GLIS3 GOLIM4 GPATCH4 GPNMB GPR132 GPR183 GPX1 GRINA GSTO1 GTPBP4 H3-3B HAVCR2 HDAC5 HDGF HIVEP3 HM13 HMOX1 HNRNPAB HNRNPU HOXA10 HUWE1 ICAM1 ICOSLG ID1 ID3 IER2 IER3 IER5 IER5L IFI16 IFNGR1 IFNGR2 IGFBP3 IKZF1 IL1B IL32 IL4I1 IL6R IL7R IMP3 ING2 IPCEF1 IRAK2 ITGAV ITGB5 IVNS1ABP JDP2 JUN JUNB JUND KANK1 KCNN2 KCTD12 KDM6B KLF10 KLF3 KLF4 KLF6 KYNU LACTB LCP1 LCP2 LGALS3 LIMD2 LMNA LMO2 LPAR6 LPIN2 LPL LRP12 LTB LYL1 MAF MAFB MAFF MAML2 MAP2K3 MAP3K8 MARCKS MBP MCL1 MCOLN2 MEF2C MEIS2 MFSD2A MGAT1 MGST3 MID1IP1 MLLT6 MRPL14 MRPL34 MRPS34 MSC MSR1 MT2A MTHFD2 MTHFR MTMR14 MTSS1 MTUS1 MYC MYCBP2 MYO1F NAMPT NAV1 NCF1 NCOA4 NECTIN2 NFAT5 NFE2L2 NFKB1 NFKB2 NFKBIA NFKBIE NFKBIZ NIBAN1 NIFK NINJ1 NLRP3 NR4A2 NRIP1 NRP2 NT5DC2 NUB1 NUCLEOLIN NUPR1 OGFRL1 OLR1 OPTN OTUD1 OTX1 P2RX4 PAG1 PCGF5 PCM1 PGP PGPEP1 PIK3R1 PIM1 PIM3 PITPNB PLA2G15 PLAU PLEK PLEKHA2 PLEKHO1 PLIN2 PLK3 PMAIP1 PNRC1 POLR1F POU2F2 PPCS PPIF PPP1R15A PPP1R15B PPP3CA PRDM1 PRDX1 PRMT1 PRRC2C PSD3 PSMD7 PTGER4 PTPN12 PTTG1IP PTX3 PVR PXDC1 PYCARD QPRT RAB21 RAB31 RAP1B RAP2C RAPGEF1 RASAL2 RASSF5 RB1 RBM17 RBM39 RCBTB2 RCN1 REL RELB RFTN1 RGCC RGS10 RGS16 RGS19 RHOG RILPL2 RIPK2 RLF RNF135 RNF145 RNF166 RNF19A RNF19B RPS27L RRAD RUNX1 RXRA S100A11 S100A9 SAMHD1 SAMSN1 SAT1 SAV1 SCAF11 SDC4 SDCBP SDS SEPHS2 SEPTIN11 SERPINE2 SERTAD2 SFXN3 SGTB SHOX2 SINHCAF SLC17A5 SLC2A6 SLC43A2 SLC43A3 SLC7A11 SLC7A7 SLFN5 SMAD7 SMAP2 SNN SNX2 SNX9 SOCS3 SOD2 SPAG9 SPI1 SPP1 SPRY2 SQLE SQOR SQSTM1 SRC SRGN SRSF5 ST14 ST3GAL1 STARD10 STARD4 STAT5A STK26 STK4 STX11 STX12 SWAP70 TAB2 TANK TAPBP TCF7L2 TFEB TFEC TGFBR2 THAP2 TIFA TLR2 TMEM138 TMEM158 TMX4 TNF TNFAIP2 TNFAIP3 TNFAIP6 TNFAIP8 TNFRSF1B TNIP1 TNIP2 TNRC18 TNS3 TOR3A TP53BP2 TPGS2 TPRA1 TRAF1 TRAF3 TRAF3IP3 TREM2 TRIB1 TRIP10 TSC22D1 TSNAX TUBA1A TUBB2A TWIST1 TXN TXNIP TXNRD1 UBE2E1 USP12 USP2 UXS1 VASP WTAP XBP1 XPO1 ZBTB10 ZC3H12A ZC3H12C ZEB2 ZFP36 ZNF267 ZNF280D ZNF281 ZNF593 ZNFX1

Column: pone.0254194.s003.xlsx-c3_deg-Unnamed_0
Genes (274): ACVR2A ALAS1 AMPD3 APBB1IP APOC1 APOE ARL4A ARL6IP5 ASAP1 ATF3 ATF5 ATP2B1 ATP6V1G1 BCL2A1 BCL3 BCL9L BHLHE40 BID BIRC2 BIRC3 BRI3 BTG2 BTG3 C1orf56 C3orf80 CCDC85B CCL2 CCL20 CCL3 CCL3L3 CCL4 CCL5 CCND1 CCNL1 CD300A CD40 CD44 CD52 CD58 CD70 CD82 CD83 CDC20 CDC42EP3 CDKN1A CEBPA CELF2 CFLAR CITED2 CITED4 CKAP2 CLIC4 CORO1A CPEB2 CSK CTSC CXCL1 CXCL10 CXCL2 CXCL3 CXCL8 CYB561A3 CYP1B1 CYRIA DAB2 DENND3 DGKZ DNAJB6 DOCK10 DOK2 DRAM1 DUSP1 DUSP10 DUSP2 DYNLL1 EBI3 EHD1 EIF5 ELF1 ELOVL1 EMP3 EVI2B F8A1 FABP5 FAM107B FAM20C FN1 FOXD1 FSCN1 FSTL3 G0S2 GADD45A GADD45B GEM GPX1 GRINA HIVEP3 HMOX1 HSPA8 ICAM1 ICOSLG ID1 ID2 ID3 IER2 IER3 IER5 IER5L IFNGR1 IFNGR2 IGFBP3 IKBKE IKZF1 IL1B IL32 IL4I1 IL7R ING2 IPCEF1 IRAG2 IRAK2 IRF1 ITM2C JDP2 JMJD1C JUN JUNB KCNN2 KDM6B KLF3 KLF6 KYNU LACTB LAMTOR1 LCP1 LGALS1 LIMS1 LITAF LMNA LMO2 LPAR6 LPL LRP12 LYL1 MAFB MAFF MAML2 MAP2K3 MAP3K7CL MAP3K8 MARCKS MBP MEF2C MFSD2A MID1IP1 MLLT6 MMP1 MSANTD3 MSC MT-ND2 MT2A MTHFD2 MTSS1 MYC MYO1F NAMPT NCF1 NECAP2 NFE2L2 NFKB1 NFKB2 NFKBIA NFKBIE NFKBIZ NIBAN1 NID1 NINJ1 NRP2 NUB1 OGFRL1 OPTN PCM1 PDGFA PIM1 PIM3 PLAU PLEK PLIN2 PLK3 PMAIP1 PNOC PNRC1 POLR1F POU2F2 PPIF PPP1R15A PPP1R15B PRMT1 PSD3 PTGER4 PTX3 PURA PYCARD QPRT RANBP2 RASAL2 RASSF4 RCN1 REL RELB RGCC RGS16 RGS19 RHOG RILPL2 RIPK2 RLF RND3 RNF187 RNF19B RPP25 RPS10 RRAD S100A11 SAC3D1 SAT1 SATB1 SCAF11 SDC4 SEPHS2 SERPINE2 SLA SLC2A6 SMAD7 SMAP2 SNAI3 SOD2 SPI1 SQSTM1 SRGN STARD4 STAT5A STX11 TAB2 TANK TAPBP TIFA TMEM138 TMEM70 TNF TNFAIP2 TNFAIP3 TNFAIP6 TNFAIP8 TNIP1 TNIP2 TNRC18 TNS3 TOB1 TRAF1 TRAF3 TREM2 TXNIP UBE2R2 UBTF USP12 UXS1 WTAP XBP1 ZBTB10 ZC3H12A ZC3H12C ZEB2 ZNF281

Column: pone.0254194.s003.xlsx-c4_deg-Unnamed_0
Genes (310): ACOX1 ACVR2A ALAS1 APEX1 ARHGAP11A ARL6IP5 ARMC1 ARMH1 ASPM ATF3 ATF5 ATP1B1 ATP2B1 AURKA B4GALT5 BCL2A1 BCL3 BCL6 BCL9L BHLHE40 BID BIRC3 BMI1 BTG2 BUB1B C14orf119 C1orf56 CCDC85B CCL1 CCL20 CCL3 CCL3L3 CCL4 CCL5 CCNA2 CCNB1 CCNB2 CCND1 CCPG1 CCR1 CD109 CD36 CD40 CD44 CD58 CD83 CDC20 CDCA2 CDK1 CDKN1A CDKN2C CDT1 CDV3 CENPA CENPE CENPF CFLAR CITED2 CITED4 CKAP2 CKS2 CNKSR3 CNOT8 COA3 COL11A1 COX5B CPEB2 CRELD2 CSF1 CTSL CXCL1 CXCL2 CXCL3 CXCL8 CYP1B1 CYRIA DAB2 DDIT4L DDX17 DENND3 DGKZ DHRS3 DOK2 DOT1L DPYSL2 DUSP1 DUSP2 DUSP4 EBI3 EEA1 EFHD2 EHD1 ELF1 ELOVL1 ELP6 EMP3 ERGIC2 EVI2B FABP4 FAM107B FAM111A FAM20C FBXO5 FOS FOXD1 FOXO3 FSCN1 G0S2 GADD45B GEM GFI1 GNLY GRINA GTSE1 H2AX H4C3 HIVEP3 HJURP HMGA1 HMMR HMOX1 HNRNPF HNRNPK HSP90B1 HSPA5 HSPA8 HSPA9 HSPH1 ICAM1 ICOSLG ID1 ID3 IER3 IFI16 IFNGR2 IGFBP3 IKZF1 IL18 IL1B IL4I1 IL7R IPCEF1 ITGAV JUN JUNB JUND KIF11 KIF14 KIF23 KIF2C KLF3 KLF5 KNL1 KNSTRN KPNA2 KYNU LACTB LCP1 LIMD2 LMNB1 LMO2 LPAR6 LYL1 MAF MAFB MAFF MANF MAP2K3 MAP3K7CL MAP3K8 MAPK6 MARCKS MBP MFSD2A MIS18BP1 MKI67 MLLT6 MMP1 MSC MTHFD2 MTSS1 MZT2B NAMPT NCF1 NDC80 NDUFA10 NDUFB2 NFATC3 NFE2L2 NFKB1 NFKB2 NFKBIA NFKBIE NFKBIZ NINJ1 NMB NSL1 NUF2 NUSAP1 OGFRL1 OSBPL8 OTX1 PCM1 PDCD6IP PDGFA PERP PHLDA2 PIK3R1 PIM1 PIM3 PLAU PLAUR PLEK PLEKHO1 PLIN2 PLK1 PLK3 PMAIP1 PNOC PNRC1 POLR2A POU2F2 PPIF PPP1R15A PRC1 PRDM1 PRKCD PRMT1 PSRC1 PTGER4 RAP2C RASGEF1B RASSF4 REL RELB RGCC RGS16 RHOG RILPL2 RIPK2 RNF19B RPS10 RPS12 RPS15 RPS15A S100A11 SAT1 SATB1 SDC4 SEPHS2 SERPINE2 SGK1 SGO2 SLA SLC2A6 SMAP2 SMARCA5 SMC4 SOD2 SORL1 SP100 SPI1 SPP1 SPRY2 SQLE SQSTM1 SRPRB STARD4 STAT5A SUSD3 SUZ12 TANK TAPBP TDO2 TENT5A TFEB THSD7A TIFA TIMP1 TIPARP TMEM123 TMSB10 TNF TNFAIP2 TNFAIP3 TNFAIP6 TNFAIP8 TNIP1 TNPO1 TOB1 TPX2 TRAF1 TRAF3 TREM2 TTK TUBA4A TUBB4B TXN TXNIP TYMS UBE2C UXS1 WTAP ZBTB10 ZC3H12A ZC3H12C ZEB2 ZFP36 ZFP36L2 ZNF281

Column: pone.0254194.s003.xlsx-c5_deg-Unnamed_0
Genes (260): ADIPOR1 AKR1A1 ALAS1 ALCAM ANXA1 AP3D1 APBB1IP ARF5 ARHGAP18 ARL4A ATF3 ATF5 ATP2B1 ATP5MK B4GALT3 BCL2A1 BCL3 BCLAF1 BEX1 BHLHE40 BLOC1S1 BTG2 BTG3 C14orf119 C16orf54 CAP1 CCDC85B CCL20 CCL3 CCL4 CCL5 CCR1 CD40 CD44 CD52 CD53 CD83 CEBPA CEBPD CFLAR CGGBP1 CHSY1 CITED2 COPS5 CORO1A CORO1B COX6C COX7A2 COX8A CPM CRIP1 CSF1R CTSH CTSL CTSZ CXCL1 CXCL10 CXCL2 CXCL8 CYLD CYP1B1 CYTH4 DAB2 DDIT3 DDOST DENND10 DENND3 DGKZ DHRS3 DHRS9 DOCK10 DOK2 DUSP1 DZANK1 EGR1 ELOA ELOVL1 EMP1 ERBIN ESCO2 FABP4 FABP5 FAM107B FKBP5 FOS FTH1 G0S2 GADD45B GCNT1 GDF11 GFI1 GPATCH2L GRINA H1-0 HERPUD1 HLA-C HLX HMMR HMOX1 ICAM1 ID1 ID2 ID3 IER2 IER3 IER5L IFI6 IFNGR1 IFNGR2 IKBKE IL1B IL4I1 IL6R IRAG2 ITM2C JUN JUNB KDM6B KLF13 LACTB LAP3 LAT2 LGALS3 LMNA LMO2 LMO4 LPAR6 LRP12 LST1 LYL1 LYST MAFB MAML2 MAP1S MARCKS MCM3 MED8 MFSD2A MID1IP1 MLPH MMP1 MSC MT-ND2 MYCBP2 NCBP2AS2 NCF1 NCOA2 NCOA7 NDRG1 NDUFA1 NFE2L2 NFKB1 NFKB2 NFKBIA NFKBIE NFKBIZ NINJ1 NPTX1 OGFR OGFRL1 OPTN PCBP1 PCM1 PCYT1A PDLIM2 PHF20L1 PIM3 PINLYP PKIB PLEK PLIN2 PLP2 PMAIP1 PNRC1 POU2F2 PPIF PPP1R15A PPP1R27 PRDX1 PRMT1 PSMB8 PSMD1 PTEN PTGS1 PTPRN2 PYCARD QPRT QSOX1 RAB11FIP1 RABAC1 RAP1A RASAL2 RASGEF1B RCN1 REEP3 REL RELB RGCC RGS16 RILPL2 RPAP3 RPL26 RPL36 RPS10 RPS15A RTN4 S100A9 SAFB2 SAT1 SATB1 SCAND1 SDC2 SDCBP SERPINE2 SF1 SGK1 SH3GLB1 SHARPIN SLC17A5 SLC2A1 SLC2A6 SLC7A11 SMAP2 SNRNP40 SNX10 SNX2 SOD2 SPP1 SPRY2 SQSTM1 STOML2 TAC4 TANK TAPBP TIMM10 TMEM138 TMEM59 TNF TNFAIP2 TNFAIP3 TNFAIP6 TNFAIP8 TNFRSF1B TNIP1 TNS3 TPGS1 TSC22D3 TYMP UQCRQ VIM WTAP XBP1 XRCC1 ZC3H12A ZC3H12C ZEB2 ZFP36L2 ZNF281 ZWINT ZYX

Column: pone.0254194.s003.xlsx-c6_deg-Unnamed_0
Genes (662): AASDHPPT ABHD17A ACAA2 ACAT2 ACOX1 ACSL1 ACTN1 ACTN4 ACTR2 ACVR2A ADAM10 ADAP2 ADI1 AGAP3 AGPAT2 AIMP1 AKAP1 AKAP13 AKIRIN2 AKT1S1 ALAS1 ALCAM ALOX5AP ANAPC11 ANKRD11 ANKRD13D ANP32A ANP32E ANXA5 ANXA6 AP2A2 APBB1IP APEX1 APH1A APOE ARFGEF1 ARGLU1 ARHGDIB ARID5B ARL3 ARL4A ARL4C ARL5A ARMC1 ARMH1 ARPC1A ASAP1 ATAD2 ATF5 ATF6B ATOX1 ATP1A1 ATP1B1 ATP2B1 ATP5F1B ATP5PF B4GALT1 B4GALT3 BAD BARX1 BASP1 BCL2A1 BCL2L12 BCL3 BCL9L BIN1 BIRC3 BIRC5 BMP1 BMPR2 BTG2 C14orf119 C1QBP C1orf122 C1orf35 C1orf56 C5AR1 CACNB4 CALM1 CAP1 CAPN1 CCDC107 CCDC167 CCDC85B CCDC88A CCL20 CCL3 CCL3L1 CCL3L3 CCL4 CCL5 CCN2 CD14 CD164 CD300A CD40 CD44 CD58 CD70 CD82 CD83 CD99 CDC20 CDC42EP2 CDC42SE1 CDKN1A CDT1 CDV3 CELF2 CFD CFLAR CGGBP1 CHST7 CHSY1 CITED2 CITED4 CKLF CLEC11A CLTC CMAS COL11A1 COPS6 COPS8 COX17 COX20 CPQ CPT2 CREB3 CSNK2B CST3 CTDSP1 CTNNB1 CTSC CTSD CTSZ CWC15 CXADR CXCL1 CXCL10 CXCL2 CXCL3 CXCL8 CYB5A CYLD CYP1B1 CYREN CYSLTR1 CYTH4 CYTIP DAAM1 DAB2 DCTPP1 DDIT4 DDOST DDX21 DDX54 DEF6 DENND3 DGKZ DNAJB6 DNAJC15 DNAJC8 DNAJC9 DNASE2 DOCK10 DOK2 DPF2 DPH3 DRAM1 DUSP1 DUSP10 DUSP2 DUSP7 DYNLT2B DYNLT5 E2F1 EBI3 EBP EEF1AKMT2 EHD1 EHMT1 EIF3E EIF4B EIF4EBP1 EIF5A ELOA ELOB ELOVL1 EMC6 EMP3 ENG ENTR1 ESYT1 ETNK1 FABP4 FAM107B FAM20C FAT1 FBP1 FCGR1A FIBP FN1 FOS FOXD1 FRAT2 FRMD4A FSCN1 FSTL3 FTH1 FYB1 G0S2 GADD45A GADD45B GALNT1 GAPDH GCC2 GCNT1 GEM GINS2 GLA GLT8D1 GMCL1 GNAI2 GNB4 GNG5 GPATCH2 GPI GPR132 GRAMD1A GRINA GRN GSN GTPBP4 H2AC6 H2AZ1 HADHA HAT1 HAVCR2 HBEGF HDGF HERPUD1 HIVEP3 HLA-C HMGN2 HMOX1 HNRNPF HNRNPH1 HOPX HOXA10 HSPA5 IAH1 ICAM1 ICOSLG ID1 ID3 IER3 IER5 IER5L IFI16 IFITM3 IFNGR1 IFNGR2 IGFBP3 IKBKE IKZF1 IL1B IL23A IL4I1 IL6R IL7R ILK ING2 INIP IPCEF1 IRAK2 ITGAV ITGB2 ITGB5 ITGB7 JDP2 JMJD1C KANK1 KCNN2 KDM6B KDSR KHSRP KLF3 KLF6 KRABD5 KRCC1 KYNU LAMP2 LASP1 LCP1 LGALS3 LIMD2 LIMS1 LITAF LMNA LMO2 LPAR6 LPIN2 LPL LRP10 LRP12 LRRC75A LRRC8C LYL1 LYSET MAF1 MAFB MAFF MALT1 MAML2 MAN1B1 MAP2K2 MAP3K2 MAP3K7CL MAP4K4 MAPKAPK2 MARCHF2 MARCHF7 MARCKS MBP MCM3 MCM4 MCOLN2 MDK MEF2D MFSD12 MFSD2A MGAT1 MGAT4B MGST1 MID1IP1 MIEN1 MINDY2 MITF MKLN1 MLEC MLPH MMP1 MMP9 MOB3A MRPL17 MRPL18 MRPL52 MRPL55 MRPS21 MRPS34 MSANTD3 MSC MSR1 MSRB2 MT2A MTHFD2 MTSS1 MYBL2 MYC MYO10 MYOF MZT1 MZT2A NAMPT NAPRT NASP NCAPD3 NCF1 NDUFA11 NDUFA6 NDUFA8 NDUFAF3 NDUFB11 NDUFB3 NDUFB4 NDUFB5 NDUFB9 NDUFS2 NENF NFE2L2 NFKB1 NFKB2 NFKBIA NFKBIE NFKBIZ NHP2 NINJ1 NIPA2 NIT2 NLRP3 NMB NMI NOC2L NPLOC4 NR2F6 NRG1 NRIP1 NRP2 NSD1 NT5DC2 NUB1 NUCB2 NUDC NUP50 NUPR1 NUTF2 OCIAD1 OGFR OGFRL1 ORC6 OSBPL8 OSTF1 OTUD4 OXA1L OXR1 PACSIN2 PAK2 PCM1 PCNA PDCD5 PDGFA PDLIM2 PFDN1 PFKL PFKP PGP PHF12 PHIP PHLDA1 PHLDA2 PIK3AP1 PIK3R1 PIM1 PIM3 PINLYP PLA2G15 PLAUR PLEC PLEK PLEKHB2 PLPBP PLXDC2 PMAIP1 PNISR PNOC PNP PNRC1 POLE4 POLR1F POLR2A POLR2J3 POU2F2 PPIF PPP1CB PPP1R12A PPP1R15A PPP1R15B PRDX6 PRKDC PRMT1 PSD3 PSMC2 PSMC6 PSTPIP1 PTEN PTGER4 PTGES3 PTGS2 PTRHD1 PUM3 PXDC1 RAB10 RAD23B RALA RALY RAP2B RAP2C RAPGEF1 RASAL2 RASGEF1B RASSF4 RBM22 RCN1 REL RELB REST RFC1 RFTN1 RGCC RGS16 RGS19 RGS2 RHOG RILPL2 RIPK2 RND3 RNF13 RNF130 RNF166 RNF187 RNF19B RPL10A RPL13A RPL22L1 RPL23 RPL27A RPL36A RPL37A RPN2 RPP25 RPS10 RPS11 RPS13 RPS15A RPS2 RPS26 RPS6KB2 RRAGA RTN4 RUNX3 RXRB S100A11 S100A9 SAT1 SATB1 SCAF11 SCAND1 SCARB2 SCP2 SCPEP1 SDC2 SDF2L1 SDHD SEC61B SEC61G SEC63 SELENOW SEPHS2 SERPINE2 SFT2D2 SGTB SH3BP1 SH3KBP1 SIN3A SKAP2 SLA SLBP SLC16A3 SLC17A5 SLC2A1 SLC2A6 SLC38A2 SLC39A4 SLC3A2 SLC43A3 SLC7A11 SMAD7 SMAP2 SMIM15 SMIM20 SNAI3 SNAP47 SNRPD3 SOD2 SPC24 SPI1 SPP1 SQSTM1 SRC SRPRA SRSF9 ST14 ST3GAL1 STK17A STK4 STX11 SUPT4H1 SUSD6 SUZ12 SYNGR2 SZRD1 TAC4 TANK TAOK3 TARS1 TAX1BP1 TCTN1 TDO2 TENT5A THSD7A THUMPD1 TIFA TIMM17B TIMP1 TIMP3 TMC6 TMED9 TMEM126A TMEM138 TMEM183A TMSB4X TNF TNFAIP2 TNFAIP3 TNFAIP6 TNFAIP8 TNFRSF1A TNIP1 TNIP2 TNRC18 TNRC6B TNS3 TOB1 TOMM20 TP53BP2 TPM2 TPRA1 TRABD TRAF1 TRAF3 TSC22D1 TSPYL1 TTC14 TTF2 TUBA1A TXNDC17 TXNIP TXNL1 TXNL4A UBB UBC UBE2H UBE2M UBE2R2 UBTD1 UBTF UQCC2 UQCC4 UQCRQ USF2 USP12 UXS1 WBP1L WIPF3 WNK1 WTAP XYLT1 YIF1B YIPF6 YWHAE YWHAH ZBTB10 ZC3H12A ZC3H12C ZCCHC17 ZCRB1 ZDHHC12 ZEB2 ZNF106 ZNF207 ZNF697 ZNF93
